Source: Rummagene, which extracts columns of genes from supplementary tables. Genes are given as human symbols even where the study used another organism, and not in the table's order.

Genes (8): RPS20, RPS21, RPS23, RPS24, RPS25, RPS26, RPS27, RPS28
Column: CPLU-90-e202500164-s001.pdf-1-S19

Paper: PMC12143458
